Paper: PMC4737245 (part 5 of 6)
Source: Rummagene, which extracts columns of genes from supplementary tables. Genes are given as human symbols even where the study used another organism, and not in the table's order.

Column: STEM-32-2605-s005.xls-Sheet1-ClassII
Caption: Supporting Information Table 5  Click here for additional data file
Genes (2024): AARS1, AASDHPPT, AATF, ABCA3, ABCB10, ABCB6, ABCC1, ABCC10, ABCC4, ABCE1, ABCF2, ABHD10, ACAP3, ACO2, ACOT13, ACP5, ACRBP, ACTB, ACTR3B, ACVR2B, ADAM17, ADAR, ADAT1, ADCK1, ADGRL1, ADGRV1, ADH5, ADHFE1, ADIPOR1, ADK, ADM2, ADPGK, AEN, AFG2A, AGAP3, AGK, AGO2, AGPAT2, AGPAT5, AHCY, AHI1, AIMP2, AJUBA, AKAP12, AKAP8, AKAP8L, AKT1S1, AKTIP, ALAD, ALDH16A1, ALDH18A1, ALDH3A2, ALDOA, ALG1, ALG11, ALG2, ALG3, ALG5, ALG8, ALKBH2, ALKBH3, ALMS1, ALYREF, AMPD2, ANAPC10, ANAPC11, ANAPC7, ANGEL2, ANGPTL4, ANKIB1, ANKMY2, ANKRD11, ANKRD12, ANKRD24, ANKRD27, ANKRD28, ANKRD37, ANKS1A, ANLN, ANO6, ANP32B, AP3M1, AP4S1, APBA3, APBB2, APEX1, APPL1, ARF4, ARF6, ARHGAP35, ARHGDIA, ARHGDIG, ARHGEF17, ARID1A, ARID4A, ARL6IP1, ARL6IP6, ARMC6, ARMC8, ARPC5L, ARRDC1, ARSK, ARV1, ASB15, ASPM, ASXL2, ATAD1, ATAD2, ATAD3A, ATE1, ATF1, ATF2, ATF4, ATF5, ATF6, ATF7, ATG4B, ATIC, ATL2, ATP13A1, ATP1B3, ATP23, ATP2A2, ATP5F1A, ATP5F1C, ATP5F1E, ATP5IF1, ATP5MC1, ATP5MC2, ATP5MF, ATP5MG, ATP5MK, ATP6V0E1, ATP6V1A, ATP6V1C1, ATP6V1D, ATP6V1F, ATP6V1H, ATP7A, ATP7B, ATPAF2, ATRNL1, ATXN10, ATXN2, ATXN2L, ATXN3, ATXN7L1, AURKA, AVEN, AVPI1, AZIN1, B3GALT4, B3GALT6, B3GAT3, B4GALNT4, B4GALT2, BABAM2, BAG1, BAG3, BAG4, BAG5, BAG6, BAK1, BANF1, BAP1, BAX, BAZ1B, BBC3, BCAP29, BCAT1, BCKDHA, BCL7B, BCL7C, BCLAF1, BET1L, BHLHE40, BIRC2, BLVRA, BNIP1, BNIP3L, BOLA2, BOP1, BRCA2, BRD2, BRD4, BRD8, BRD9, BRIX1, BRWD1, BTF3, BTF3L4, BTG2, BTG3, BUD31, BZW2, C12orf57, C1QBP, CABP1, CACYBP, CAD, CALM1, CALR, CALR3, CAMK2G, CAMTA1, CANX, CAPRIN2, CAPZA1, CAPZB, CARF, CARM1, CARS1, CASD1, CASP2, CBFB, CBX3, CBX5, CCAR1, CCDC106, CCDC116, CCDC125, CCDC59, CCDC85B, CCDC86, CCM2, CCNB1, CCND1, CCNE2, CCNF, CCNJ, CCNL1, CCNL2, CCNT1, CCPG1, CCT2, CCT3, CCT4, CCT5, CCT6A, CCT7, CCT8, CD164, CD2AP, CD320, CD63, CDADC1, CDC34, CDC42BPB, CDC42SE1, CDC73, CDCA4, CDCA7, CDCA7L, CDH1, CDIPT, CDK10, CDK16, CDK4, CDK5RAP3, CDK7, CDKN2AIP, CDNF, CDR2L, CDS2, CDT1, CEBPG, CEBPZ, CELF1, CENPB, CENPF, CENPH, CENPM, CENPO, CENPP, CENPQ, CENPT, CEP41, CEP63, CEP76, CEP78, CEP85, CEP95, CERS2, CERS5, CETN3, CFDP1, CFL1, CHAC1, CHAF1B, CHCHD1, CHCHD4, CHERP, CHMP5, CHMP7, CHRAC1, CHST10, CHST12, CHSY1, CIAPIN1, CIB1, CIRBP, CISD1, CITED2, CKS1B, CKS2, CLASP1, CLK2, CLK4, CLN8, CLNS1A, CLPB, CLPP, CLPTM1L, CLTC, CNBP, CNIH4, CNOT2, CNOT3, CNOT4, CNOT9, CNPY2, CNPY3, COA4, COG4, COLGALT1, COMMD5, COMMD6, COMTD1, COPE, COPS3, COPS7A, COQ2, COQ8A, COX10, COX15, COX5A, COX7B, COX7C, COX8A, COXFA4, CPSF1, CPSF2, CPSF3, CPT1C, CRAT, CRCP, CREB1, CREBZF, CRKL, CRTC1, CRY1, CRYZL1, CSDE1, CSE1L, CSNK2A2, CSTF1, CTBP2, CTBS, CTCF, CTDP1, CTDSPL2, CTNNA3, CTPS1, CTXN1, CUL7, CUTA, CUTC, CYB5B, CYB5D2, CYBA, CYC1, CYP51A1, DARS1, DAXX, DAZAP1, DBNL, DBR1, DCAF11, DCAKD, DCLK2, DCLRE1A, DCTD, DDB1, DDIT3, DDX11, DDX18, DDX19A, DDX21, DDX25, DDX39A, DDX41, DDX42, DDX46, DDX49, DDX5, DDX51, DDX54, DDX55, DEAF1, DECR2, DEDD, DEGS1, DENR, DERL2, DET1, DFFB, DHCR24, DHODH, DHPS, DHRS7B, DHX15, DHX30, DHX33, DHX9, DIMT1, DIS3, DISP3, DLST, DNAAF19, DNAJA2, DNAJA3, DNAJB11, DNAJB4, DNAJC11, DNAJC2, DNAJC7, DND1, DOHH, DOLK, DOT1L, DPH2, DPH5, DPH6, DPH7, DPY19L4, DR1, DRAP1, DRC9, DRG1, DROSHA, DSN1, DTD1, DTL, DTYMK, DUS4L, DUSP12, DYNC2I2, DYRK3, E2F1, E2F3, E2F7, EAF1, EARS2, EBNA1BP2, EBP, ECD, ECE2, ECI1, ECSIT, EDA2R, EDC4, EEF1A1, EEF1E1, EEF1G, EEFSEC, EFTUD2, EHD1, EHMT1, EHMT2, EIF1, EIF1B, EIF2A, EIF2AK3, EIF2B1, EIF2B3, EIF2S1, EIF2S2, EIF3A, EIF3B, EIF3D, EIF3E, EIF3H, EIF3I, EIF3J, EIF3M, EIF4A3, EIF4G2, EIF4H, EIF5, EIF5A, EIF5B, EIF6, ELK4, ELL, ELMOD2, ELP1, ELP2, EMC4, EMC6, EMG1, EMP3, ENO3, ENTPD4, ENY2, EPM2AIP1, EPRS1, EPS15L1, ERCC3, ERCC6, ERCC8, ERGIC1, ERH, ERI2, ERLIN1, ERO1A, ESCO1, ESF1, ESRRA, ETF1, ETS2, EVC, EVC2, EWSR1, EXOSC1, EXOSC10, EXOSC2, EXOSC4, EXOSC5, EXOSC6, EXOSC7, EXOSC8, EXTL2, EZR, F3, FABP3, FAF1, FAHD1, FAM120C, FANCL, FANCM, FARSA, FARSB, FASN, FASTKD3, FASTKD4, FAU, FBL, FBXL18, FBXL3, FBXL5, FBXO22, FBXO30, FBXO45, FBXO5, FBXW2, FBXW8, FBXW9, FCHSD2, FEM1B, FEM1C, FIGNL1, FIP1L1, FIZ1, FKBP11, FKBP1A, FKBP3, FLCN, FNBP4, FNDC3A, FNIP1, FNTA, FNTB, FOXH1, FOXJ3, FOXN2, FOXO3, FOXRED2, FPGS, FTSJ3, FUBP1, FUNDC2, FUS, FUT8, FUT9, FXN, FYTTD1, G3BP1, G6PC3, GABPB1, GABPB2, GANAB, GAR1, GCLC, GCN1, GCNT1, GCSH, GDAP2, GDE1, GDF15, GDI2, GEMIN5, GET1, GET3, GFER, GFM2, GFPT1, GFPT2, GGA3, GGNBP2, GHITM, GIGYF2, GIN1, GK5, GLOD4, GLRX2, GLRX5, GLUD1, GMEB2, GMNN, GMPS, GNA13, GNAI3, GNB1, GNG5, GNL3, GNL3L, GNPAT, GNPNAT1, GNPTAB, GORASP1, GOT2, GPATCH4, GPBP1L1, GPC2, GPD1L, GPN1, GPN2, GPN3, GPR135, GPT2, GPX1, GRK4, GRN, GRSF1, GRWD1, GSE1, GSPT1, GSTCD, GSTT2, GTF2A1, GTF2H1, GTF2H3, GTF2H5, GTF2I, GTF2IRD2, GTF3A, GTPBP10, GTPBP3, GTPBP4, GTPBP6, GUF1, GUSB, GYS1, H3-3A, H4C14, HAGH, HARS1, HARS2, HASPIN, HAT1, HAUS1, HAUS2, HAX1, HCFC1, HDAC2, HDGF, HDHD2, HDLBP, HEATR1, HEATR3, HELZ, HEMK2, HERC4, HERPUD1, HES1, HEXA, HEXIM1, HEXIM2, HGH1, HIF1A, HINT1, HIRA, HLTF, HMGN1, HMGN2, HMMR, HMOX1, HNRNPA1, HNRNPA2B1, HNRNPA3, HNRNPC, HNRNPD, HNRNPF, HNRNPH1, HNRNPH3, HNRNPK, HNRNPL, HNRNPUL1, HNRNPUL2, HORMAD1, HPS3, HPS5, HSD17B12, HSD17B8, HSF1, HSPA14, HSPA4, HSPA9, HSPBAP1, HSPD1, HSPE1, HUNK, HUWE1, HYAL2, HYOU1, IARS1, IARS2, IER2, IER5L, IFRD1, IFRD2, IFT20, IFT80, IGF2BP3, IGFBP2, IGSF9, IL27RA, ILF3, ILK, ILKAP, IMMT, IMP4, IMPA2, IMPDH2, INCENP, ING2, ING3, ING5, INHBE, INSIG1, INTS12, INTS2, INTS5, INTS6, INTS7, IP6K1, IPMK, IPO13, IPO7, IQCK, IRAK1BP1, IRAK3, ISCU, ISG20L2, ISY1, ISYNA1, ITGB1BP1, ITPR3, ITSN1, IVNS1ABP, IWS1, JAGN1, JMJD6, JMY, JPT1, JRK, JTB, KARS1, KAT2A, KAT5, KBTBD3, KBTBD4, KCNC3, KCNK5, KCTD13, KCTD9, KDM3A, KDM4A, KDM4C, KDSR, KEAP1, KHDRBS1, KHSRP, KIF13A, KIF20A, KIF20B, KIF2A, KIF2C, KIN, KLC1, KLF11, KLF15, KLF16, KLHDC4, KLHL21, KLHL42, KMT2B, KMT5A, KNL1, KNTC1, KPNA2, KPNA3, KPNB1, KRIT1, KRR1, KTI12, L1TD1, LACTB2, LAMP1, LAMTOR2, LAP3, LAPTM4A, LARS1, LCORL, LDB1, LDHA, LDLRAD3, LEMD2, LENG8, LIAS, LIF, LIG1, LIG3, LIMK2, LIN28B, LIPE, LMBR1, LMF1, LMF2, LMLN, LMNB1, LNX2, LONP1, LPCAT1, LRCH3, LRRC14, LRRC40, LRRC57, LRRC58, LRRC8A, LRRC8D, LRSAM1, LSG1, LSM1, LSM10, LSM11, LSM14A, LSM2, LSM4, LSM6, LSM7, LSR, LTV1, LUC7L, LUC7L2, LY6E, LYAR, LYRM7, LYSMD2, MAD1L1, MAF1, MAGEB3, MAGI1, MAK16, MAN1B1, MAP1LC3B, MAP2K3, MAP2K5, MAP2K7, MAP3K12, MAP4K3, MAPDA, MAPK1, MAPKAPK5, MASTL, MAT2A, MAT2B, MATR3, MBD2, MBD6, MBOAT7, MBTD1, MBTPS1, MCAT, MCEE, MCFD2, MCM2, MCM3AP, MCM4, MCM5, MCM6, MCM7, MCPH1, MCTS2, MDN1, MECR, MED11, MED17, MED22, MED31, MEMO1, MESD, METAP1, METTL1, METTL5, METTL6, MEX3C, MFAP3, MFSD11, MGAT2, MIB1, MIEF1, MIF, MINK1, MINPP1, MIS12, MITD1, MIX23, MLF2, MLH1, MLLT1, MLLT11, MLXIP, MMAA, MMS19, MNAT1, MNT, MOB1B, MORF4L1, MORF4L2, MPHOSPH10, MPHOSPH9, MRE11, MRM1, MRM3, MRPL1, MRPL11, MRPL12, MRPL13, MRPL16, MRPL18, MRPL20, MRPL22, MRPL23, MRPL24, MRPL3, MRPL30, MRPL32, MRPL33, MRPL35, MRPL38, MRPL40, MRPL41, MRPL43, MRPL45, MRPL49, MRPL50, MRPL52, MRPL54, MRPL57, MRPL58, MRPS12, MRPS18B, MRPS2, MRPS24, MRPS27, MRPS28, MRPS33, MRPS35, MRPS7, MRTO4, MSH2, MSH4, MSTO1, MTBP, MTCH2, MTG1, MTHFD1, MTHFD1L, MTHFD2, MTMR4, MTO1, MTOR, MTRR, MTSS1, MTX1, MVD, MXD3, MYBBP1A, MYCBP, MYO1C, MYO1D, MYO5A, MYO9B, N4BP2, NAA15, NAA38, NAA50, NABP1, NACA, NACC1, NAGK, NAGPA, NANOS1, NAP1L4, NARF, NARS1, NCAN, NCK1, NCOA4, NCOA5, NDOR1, NDUFA13, NDUFA5, NDUFA7, NDUFB11, NDUFS3, NDUFS7, NEDD4, NEK4, NF2, NFATC2, NFE2L2, NFKBIL1, NFS1, NFX1, NFYC, NGRN, NHLRC1, NHLRC2, NHP2, NIBAN3, NIFK, NIP7, NIPSNAP1, NISCH, NKIRAS1, NKRF, NKTR, NLE1, NLGN2, NMD3, NME1, NME2, NME4, NMRAL1, NOB1, NOC3L, NOC4L, NOL11, NOL12, NOL6, NOL7, NOL8, NOL9, NOLC1, NOMO1, NOP10, NOP14, NOP56, NPAT, NPEPL1, NPEPPS, NPM1, NPM3, NR1D1, NR2F6, NRAS, NRF1, NRROS, NSF, NSL1, NSMCE3, NSUN2, NT5C, NT5C3A, NTHL1, NUBP1, NUBP2, NUCLEOLIN, NUDC, NUDCD1, NUDCD2, NUDT19, NUDT6, NUDT9, NUFIP1, NUP153, NUP155, NUP188, NUP210, NUP35, NUP42, NUP50, NUP54, NUP58, NUP62, NUP85, NUP93, NUP98, NUPR1, NUSAP1, NUTF2, NVL, OCEL1, OCIAD1, ODAD4, ODC1, ODF2, OGA, OGDHL, OGG1, OIP5, ORC1, ORC2, ORC3, ORC6, ORMDL3, OSBPL1A, OSGEP, OTUB1, OTUD4, OTUD6B, OXNAD1, P2RX4, P4HB, PA2G4, PABPC1, PABPN1, PAFAH1B2, PAICS, PAIP2, PAK2, PAN2, PANK4, PAPOLA, PARG, PARN, PARP1, PARP2, PARP3, PARP6, PATZ1, PAXIP1, PBRM1, PCBP1, PCBP2, PCF11, PCK2, PCMT1, PCNA, PCNP, PCOLCE2, PDAP1, PDCD11, PDCD2, PDCD2L, PDHB, PDIA4, PDIA5, PDK1, PDRG1, PDSS1, PDSS2, PDXK, PDXP, PES1, PEX1, PEX12, PFDN6, PFKFB3, PFKL, PFN1, PGD, PGM2L1, PHB2, PHF12, PHF20, PHF5A, PHF7, PHLDA1, PHLDA3, PHOSPHO1, PHYH, PHYHD1, PHYKPL, PIAS4, PIDD1, PIF1, PIGG, PIGQ, PIGU, PIGV, PIGW, PIGY, PIH1D1, PIH1D2, PIK3R2, PIM3, PIN1, PIP4P1, PISD, PITPNB, PKM, PKN1, PLA2G6, PLD3, PLEKHG3, PLEKHJ1, PLIN3, PLK1, PLK4, PLSCR3, PLTP, PMEPA1, PMF1, PMS2, PNO1, PNPLA7, PNRC1, POFUT3, POLA2, POLDIP2, POLE, POLE4, POLG2, POLH, POLI, POLR1A, POLR1D, POLR1G, POLR2B, POLR3A, POLR3B, POLR3D, POM121, POMT1, POP1, POP7, PPA1, PPAN, PPCDC, PPCS, PPIA, PPIB, PPID, PPIG, PPIL3, PPIL4, PPM1A, PPM1G, PPP1R10, PPP1R13L, PPP1R14A, PPP1R15B, PPP1R16A, PPP2CB, PPP2R2A, PPP2R3C, PPP2R5A, PPP4C, PPP4R3A, PPP6R3, PPRC1, PRAF2, PRC1, PRDM5, PRDX1, PRDX2, PRDX3, PRDX5, PRELID1, PRELID3B, PRKAR1A, PRKCSH, PRKDC, PRMT1, PRMT3, PRMT6, PRMT7, PRPF19, PRPF3, PRPF31, PRPF38A, PRPF38B, PRPF40A, PRPF8, PRR11, PRUNE1, PSAT1, PSMA2, PSMA3, PSMB1, PSMB2, PSMB3, PSMC2, PSMD2, PSMD5, PSMD7, PSME3, PSME4, PSMG1, PSMG2, PSPH, PSRC1, PTBP1, PTBP2, PTCD2, PTCD3, PTDSS2, PTEN, PTGES3, PTP4A1, PTPA, PTPN11, PTPRS, PTRH2, PURA, PUS3, PUS7, PWP1, PWP2, PXK, PXMP2, QRICH1, QTGAL, QTRT1, QTRT2, RAB24, RAB30, RAB33B, RAB34, RAB8A, RABEP1, RACGAP1, RACK1, RAD1, RAD17, RAD18, RAD23A, RAD23B, RAD50, RAD51AP1, RAD51C, RAD52, RAD9A, RAD9B, RAE1, RAF1, RALBP1, RAN, RANBP1, RANBP2, RANGAP1, RAP1GDS1, RAP2B, RAPGEF6, RARA, RARS1, RARS2, RASL11B, RASSF1, RBBP4, RBBP6, RBCK1, RBKS, RBL1, RBM15, RBM17, RBM19, RBM22, RBM3, RBM38, RBM39, RBM43, RBM7, RCBTB1, RCC2, RCCD1, RCL1, RDH10, RECQL4, RELA, REPIN1, REXO2, RFC1, RFC4, RFESD, RGMB, RHBDD3, RHEB, RHEBL1, RHOT2, RIBC1, RIDA, RING1, RIOK2, RIOX2, RMI1, RNASEH2B, RNASEH2C, RNF10, RNF126, RNF13, RNF139, RNF141, RNF166, RNF167, RNF17, RNF4, RNF7, RNF8, RNFT2, RNMT, RNPS1, ROM1, RPA1, RPA2, RPF2, RPL10, RPL10A, RPL11, RPL12, RPL13, RPL13A, RPL14, RPL15, RPL17, RPL18, RPL19, RPL21, RPL22, RPL23, RPL23A, RPL26, RPL27, RPL27A, RPL28, RPL29, RPL3, RPL30, RPL31, RPL32, RPL35, RPL35A, RPL36, RPL36A, RPL36AL, RPL37, RPL38, RPL4, RPL5, RPL6, RPL7, RPL7A, RPL8, RPL9, RPLP1, RPLP2, RPN1, RPP14, RPP25, RPP38, RPS11, RPS12, RPS13, RPS14, RPS15, RPS15A, RPS16, RPS17, RPS18, RPS2, RPS20, RPS23, RPS24, RPS25, RPS27, RPS27A, RPS27L, RPS28, RPS29, RPS3, RPS3A, RPS4X, RPS5, RPS6, RPS6KA2, RPS6KC1, RPS7, RPS9, RPSA, RRAGA, RRAGB, RRAGC, RRM1, RRM2, RRP9, RSL1D1, RSRC2, RSU1, RTN4, RUVBL1, RUVBL2, RWDD1, RXRB, RYBP, S100PBP, SAC3D1, SAE1, SAFB2, SARS2, SART1, SASH1, SAV1, SBNO1, SCAMP4, SCAP, SCFD2, SCPEP1, SCRIB, SDAD1, SDF4, SEC23IP, SEC24A, SEC24C, SEC61A1, SEC61B, SEC62, SECISBP2, SEH1L, SENP3, SENP6, SENP8, SERAC1, SERBP1, SERTAD2, SETD1A, SETD5, SETD6, SF1, SF3A1, SF3B2, SF3B3, SF3B4, SFPQ, SFXN4, SGSM2, SGSM3, SH3BP5L, SHARPIN, SHC1, SHMT1, SHMT2, SIAH1, SIAH2, SIGIRR, SIN3A, SIRT1, SIRT6, SKIC8, SKP1, SLBP, SLC10A7, SLC12A8, SLC12A9, SLC16A13, SLC19A1, SLC19A2, SLC1A4, SLC20A2, SLC25A11, SLC25A12, SLC25A13, SLC25A19, SLC25A26, SLC25A27, SLC25A28, SLC25A3, SLC25A33, SLC25A39, SLC25A42, SLC29A2, SLC30A5, SLC30A7, SLC33A1, SLC35B2, SLC35E1, SLC35F2, SLC35G1, SLC35H1, SLC38A2, SLC39A13, SLC39A6, SLC39A7, SLC3A2, SLC43A2, SLC49A4, SLC6A9, SLC7A1, SLC7A5, SLC7A6OS, SLC9A8, SLTM, SLX1B, SMAD3, SMAD4, SMAD5, SMARCA4, SMARCAD1, SMARCC1, SMARCE1, SMC1A, SMC1B, SMC2, SMC4, SMG5, SMNDC1, SMOC1, SMPD3, SMPDL3B, SMYD3, SMYD4, SMYD5, SNAI3, SNAPIN, SND1, SNRNP70, SNRPA, SNRPA1, SNRPD1, SNRPD3, SNRPE, SNRPG, SNU13, SNX18, SNX3, SNX5, SOCS2, SOCS4, SOD1, SOD2, SORT1, SOS1, SOX12, SP1, SPAST, SPATA1, SPATS2, SPG7, SPICE1, SPINT2, SPRED2, SQLE, SRD5A1, SRGAP2, SRM, SRP72, SRPK1, SRRM1, SRRM2, SRRT, SRSF1, SRSF10, SRSF11, SRSF2, SRSF3, SRSF5, SRSF6, SRSF7, SS18, SSB, SSBP4, SSRP1, SSU72, ST13, ST7L, STAG1, STAG3, STAT3, STC2, STK16, STK31, STK40, STOML2, STRAP, STRN3, STT3A, STT3B, STX16, STX4, SUB1, SUGCT, SUGP2, SUMO1, SUMO2, SUMO3, SUN2, SUPT3H, SUPT5H, SUPV3L1, SURF1, SURF2, SURF6, SUV39H2, SUZ12, SVOP, SYCE2, SYNGR1, SYNGR2, SYVN1, TADA2A, TAF10, TAF11, TAF12, TAF15, TAF1C, TAF1D, TAF5L, TAF6L, TAF8, TAF9, TANGO6, TAPT1, TARBP2, TARDBP, TARS1, TAS1R1, TATDN2, TAX1BP3, TBC1D15, TBC1D17, TBC1D24, TBC1D7, TBCB, TBL1X, TBL1XR1, TBL2, TBL3, TBP, TCEA2, TCEAL8, TCERG1, TCF15, TCL1A, TCOF1, TCP1, TDP2, TDRD3, TELO2, TENT4A, TERB1, TERF2, TERF2IP, TESMIN, TEX10, TEX22, TFAM, TFB1M, TFB2M, TFDP1, TFPT, TFRC, TGFBRAP1, TGIF2, THAP11, THAP12, THAP4, THAP7, THBS3, THG1L, THOC1, THUMPD1, THUMPD3, TIAL1, TIMM17A, TIMM23, TIMM44, TIMM50, TIMM9, TKFC, TKT, TLCD1, TLE6, TM2D3, TM9SF2, TM9SF4, TMC6, TMCO1, TMED10, TMED2, TMEM11, TMEM185B, TMEM208, TMEM237, TMEM39A, TMEM41A, TMEM41B, TMEM42, TMEM43, TMEM44, TMEM64, TMEM69, TMEM79, TMEM80, TMEM87B, TMEM97, TMOD3, TMPO, TMUB1, TNFAIP1, TNFRSF10B, TNFRSF21, TNK2, TNPO2, TNPO3, TOB2, TOE1, TOMM20, TOMM7, TOMM70, TOP2A, TOR1AIP1, TOR1AIP2, TPGS1, TPK1, TPM3, TPR, TPT1, TPX2, TRA2A, TRA2B, TRAF4, TRAPPC4, TRAPPC6A, TRIB1, TRIB3, TRIM11, TRIM27, TRIM37, TRIM44, TRIM59, TRIP13, TRIT1, TRMT1, TRMT10A, TRMT10C, TRMT11, TRMT2A, TRNAU1AP, TRNT1, TRPM7, TRUB1, TSC2, TSEN34, TSFM, TSG101, TSKU, TSLIG1, TSN, TSPAN4, TSR1, TSSK6, TTC13, TTC19, TTC21A, TTC32, TTC33, TTC7A, TTC9C, TTF2, TTL, TUBA1B, TUBB4B, TUFM, TVP23B, TWNK, TXLNA, TXN, TXN2, TXNDC12, TXNDC9, TXNL4A, TXNRD1, U2AF1, UAP1L1, UBA1, UBA52, UBAC2, UBAP2, UBE2C, UBE2D1, UBE2G2, UBE2I, UBE2J2, UBE2Q1, UBE2Q2, UBE2S, UBFD1, UBN1, UBQLN4, UBR5, UBTD1, UBXN4, UBXN8, UCHL1, UCHL3, UFC1, UFM1, UHRF1, UMPS, UNG, USF2, USP10, USP14, USP15, USP16, USP28, USP6NL, USPL1, UTP11, UTP14A, UTP18, UTP3, UTP4, VAPA, VARS1, VDAC1, VDAC2, VMP1, VPS16, VPS29, VPS33B, VPS35, VPS52, VRK3, WASF1, WDHD1, WDR12, WDR27, WDR3, WDR36, WDR4, WDR45B, WDR46, WDR48, WDR53, WDR55, WDR70, WDR74, WDR75, WEE1, WFS1, WIPF2, WIPI1, WTAP, WWC2, WWP2, XBP1, XKR8, XPNPEP3, XPO1, XPO4, XPO5, XPOT, XRN1, XYLB, YAP1, YARS1, YARS2, YBX1, YBX3, YES1, YIPF3, YJU2, YME1L1, YRDC, YWHAE, YWHAH, YWHAQ, YWHAZ, YY1, ZBTB1, ZBTB25, ZBTB44, ZC3H15, ZC3H8, ZC3HAV1L, ZCCHC14, ZCCHC3, ZCCHC7, ZDHHC1, ZDHHC3, ZDHHC8, ZFP3, ZFP36L2, ZFP62, ZFP64, ZFP82, ZKSCAN2, ZMAT3, ZMYM6, ZMYND12, ZMYND19, ZNF106, ZNF148, ZNF280D, ZNF750, ZNRD2, ZNRF2, ZSCAN22, ZWILCH, ZZEF1, ZZZ3

Column: STEM-32-2605-s005.xls-Sheet1-ClassIV
Caption: Supporting Information Table 5  Click here for additional data file
Genes (1286): ABHD6, ABLIM3, ABTB2, ABTB3, ACAN, ACHE, ACVRL1, ADAM12, ADAMTS1, ADAMTS15, ADAMTS16, ADAMTS17, ADAMTS18, ADAMTS19, ADAMTS2, ADAMTS20, ADAMTS3, ADAMTS5, ADAMTS7, ADARB1, ADARB2, ADCY3, ADCY5, ADCY7, ADCY8, ADCY9, ADCYAP1R1, ADGRB1, ADGRB2, ADGRG6, ADGRL3, ADORA1, ADORA2A, ADRA1A, ADRA1B, ADRA1D, ADRA2A, ADRA2B, ADRA2C, ADRB1, ADRB2, AFAP1L1, AFF2, AGAP2, AK5, ALCAM, ALOX12, ALX3, ALX4, AMFR, ANO10, ANTXR1, APBA1, APBA2, APBB1IP, APLN, AQP5, AR, AREG, ARG2, ARHGAP10, ARHGAP20, ARHGAP6, ARL4C, ARSB, ARSI, ARSJ, ARX, ASB13, ASCL1, ASCL2, ASIC2, ASPNAT, ASTN2, ATF3, ATOH1, ATOH8, ATP12A, ATP1A3, ATP2B3, ATP6V1C2, ATP8B1, ATXN1, AVP, AVPR1A, B3GAT2, B4GALNT1, B4GALNT2, BACH2, BAHD1, BARHL2, BARX1, BCAN, BCL11A, BCL11B, BCL2, BCL2L11, BCORL1, BHLHE22, BHLHE23, BHLHE41, BMI1, BMP2, BMP3, BMP4, BMP6, BMP7, BMP8B, BMPER, BNC1, BOC, BOLL, C1QL1, C1QL2, C1QL3, C1QL4, CABP7, CACHD1, CACNA1D, CACNA1E, CACNA1G, CACNA1I, CACNA2D1, CACNA2D2, CACNA2D3, CACNB2, CACNB4, CACNG4, CADM2, CADM3, CADM4, CADPS, CADPS2, CALB1, CALN1, CAMK2B, CAMK2D, CAMK4, CAP2, CARD10, CASP7, CASP8, CASZ1, CAV1, CAVIN1, CAVIN3, CBLN1, CBLN4, CBX4, CBX8, CCBE1, CCIN, CCN1, CCND2, CCNO, CCR10, CCR9, CD302, CD34, CD44, CD72, CD83, CDC42EP1, CDC50B, CDH11, CDH13, CDH2, CDH20, CDH22, CDH4, CDH6, CDH7, CDH8, CDK5R2, CDKN1C, CDKN2A, CDX2, CEBPA, CELF4, CELSR2, CH25H, CHL1, CHRD, CHRDL2, CHRM3, CHRNA4, CHST2, CHST8, CITED1, CITED4, CLCF1, CLDN5, CLEC14A, CLSTN2, CMTM8, CNIH3, CNKSR2, CNNM1, CNR1, COCH, COL12A1, COL13A1, COL14A1, COL15A1, COL19A1, COL25A1, COL26A1, COL27A1, COL2A1, COL4A1, COL4A2, COL9A3, COLEC12, COLGALT2, CORIN, CPEB1, CPEB2, CPNE2, CPNE7, CRABP1, CREG2, CRHR1, CRIM1, CRLF1, CRTC3, CSF1, CSMD1, CTNND2, CTTNBP2, CXCL12, CXCL14, CXCL16, CXCR4, CXXC4, CYP1B1, CYP24A1, CYP26A1, DAAM2, DACH1, DBNDD2, DBX1, DCAF12L1, DCC, DCDC2, DCLK1, DCLK3, DES, DGAT2, DGKI, DHH, DHRS3, DISC1, DKK1, DKK2, DLGAP2, DLK1, DLL1, DLX1, DLX2, DLX3, DLX4, DLX5, DMBX1, DMRT2, DMRT3, DMRTA1, DMRTA2, DNAI3, DNAJA4, DNM3, DOC2B, DOK6, DPF3, DPP10, DRD4, DRD5, DRGX, DSCAML1, DTX1, DTX4, DUOX2, DUOXA1, DUSP26, DUSP4, DUSP7, EBF1, EBF2, EBF3, ECEL1, EDARADD, EDIL3, EDN1, EDN3, EDNRB, EFHD1, EFNA3, EFNA5, EFNB2, EGFR, EGLN3, EGR2, EGR3, EGR4, EID1, EIF4E3, EIF4G3, EIF5A2, ELFN2, ELOVL4, EMILIN2, EMILIN3, EMX1, EMX2, EN1, EN2, ENPP1, EOMES, EPAS1, EPHA3, EPHA5, EPHA6, EPHA7, EPHA8, EPHB1, EPHX4, ESR2, ESRP1, ESX1, EVX1, EVX2, EXTL1, EYA4, FA2H, FAT4, FBN1, FBN2, FBXO32, FEV, FEZF2, FFAR4, FGF12, FGF16, FGF20, FGF3, FGF5, FGF8, FGFR3, FHL2, FIBCD1, FLI1, FLRT2, FLT1, FLT3, FNDC5, FOSL2, FOXA1, FOXA2, FOXB1, FOXB2, FOXC1, FOXC2, FOXD1, FOXD3, FOXD4, FOXE1, FOXE3, FOXF2, FOXG1, FOXL1, FOXL2, FOXO6, FOXP2, FOXQ1, FRAS1, FRMD3, FRMD4B, FRZB, FST, FSTL4, FUT4, FXYD7, FZD1, GAB1, GAB2, GABBR2, GABRA1, GABRA2, GABRA4, GABRA5, GABRB1, GABRB2, GABRD, GABRG3, GAD1, GAD2, GALNT12, GALNT13, GALNT14, GALNT16, GALNT17, GALNT18, GALNT3, GALNT6, GALR1, GAS1, GATA2, GATA3, GATA4, GATA5, GATA6, GATM, GBX1, GDA, GDF10, GDF6, GDF7, GDNF, GDPD5, GFRA1, GFRA2, GFRA4, GHR, GHSR, GIPC3, GJA3, GJA9, GJB2, GJB6, GJC1, GLDN, GLIS1, GLIS3, GNAO1, GNAS, GNG12, GNG4, GOLIM4, GP1BB, GPC1, GPC5, GPC6, GPR139, GPR149, GPR150, GPR156, GPR158, GPR176, GPR26, GPR27, GPR37, GPR50, GPR6, GPR83, GPR88, GRB10, GRB14, GREM1, GRHL2, GRIA4, GRID1, GRID2, GRID2IP, GRIK1, GRIK3, GRIN2A, GRIN2B, GRIN2C, GRIP1, GRM3, GRM7, GRM8, GRP, GSC, GSX1, GSX2, GUCY1B1, GYPC, HAND1, HAND2, HAPLN4, HAS2, HCN1, HCN4, HDGFL3, HECW2, HELT, HES2, HES5, HEYL, HIC1, HIVEP2, HIVEP3, HLF, HMGA2, HMGN3, HMX1, HMX2, HMX3, HNF1B, HOMER2, HOXA1, HOXA10, HOXA11, HOXA13, HOXA2, HOXA3, HOXA4, HOXA5, HOXA6, HOXA7, HOXA9, HOXB2, HOXB3, HOXB4, HOXB6, HOXB7, HOXB8, HOXB9, HOXC10, HOXC11, HOXC12, HOXC13, HOXC4, HOXC5, HOXC6, HOXC8, HOXC9, HOXD1, HOXD10, HOXD11, HOXD12, HOXD13, HOXD3, HOXD8, HOXD9, HPCAL1, HPSE, HR, HRH1, HRH3, HRK, HS3ST2, HS3ST3A1, HS3ST6, HS6ST2, HS6ST3, HSPA2, HTR1A, HTR1B, HTR1D, HTR4, HTR6, HTR7, HTRA1, HTRA3, HTRA4, ID4, IER5, IGDCC4, IGF2, IGFBP3, IGFBP4, IGFBP5, IGSF21, IHH, IKZF1, IKZF3, IL15RA, IL4R, INHA, INSM2, INSRR, IQSEC3, IRF2, IRF5, IRS1, IRS4, IRX1, IRX2, IRX3, IRX4, IRX5, IRX6, ISL1, ISL2, ITGA11, ITGB3, ITGB8, ITPKA, ITPKB, JAZF1, JPH3, JPH4, KCNA1, KCNA2, KCNA3, KCNA5, KCNA6, KCNB1, KCNC1, KCNC2, KCNC4, KCND2, KCND3, KCNF1, KCNG3, KCNH5, KCNIP1, KCNJ3, KCNJ4, KCNJ8, KCNK1, KCNK12, KCNK13, KCNK2, KCNK3, KCNK4, KCNK6, KCNK9, KCNMA1, KCNMB4, KCNQ1, KCNQ4, KCNQ5, KCNS3, KCNT1, KCNV1, KCP, KCTD1, KCTD8, KIF12, KIF1A, KIRREL3, KL, KLHDC8A, KLHL14, KLHL40, KNDC1, KRT19, KRT83, L3MBTL3, LARP1B, LBH, LBX1, LEPR, LGI2, LGR5, LHFPL3, LHFPL6, LHX1, LHX2, LHX3, LHX5, LHX6, LHX8, LHX9, LIN7A, LIPG, LMO2, LMTK1, LMX1A, LMX1B, LONRF3, LOX, LOXL1, LOXL2, LPAR3, LRAT, LRFN5, LRRC3B, LRRC7, LRRC8C, LRRK1, LRRK2, LRRN1, LRRTM1, LRTM2, LTA, LTB4R2, LTBP2, LTBP3, LTK, LY6H, LYL1, LYN, LYPD1, LYZL4, MAB21L1, MAF, MAFA, MAFB, MAN1A2, MAN2A1, MAP3K5, MAP6, MAPT, MARK1, MBP, MCOLN2, MCUB, MDGA1, MDGA2, MECOM, MEGF11, MEOX2, MESP1, MFAP3L, MFHAS1, MFSD2A, MGLL, MIXL1, MKX, MLLT3, MMP15, MMP24, MMP9, MN1, MNX1, MOCOS, MOGAT1, MOXD1, MSC, MSX1, MSX2, MTARC1, MXRA8, MYO16, MYO5B, MYOD1, MYRIP, NAB1, NAGS, NALF2, NBL1, NCS1, NEBL, NECAB2, NEFL, NEFM, NEGR1, NELL1, NELL2, NES, NETO1, NEUROD2, NEUROG2, NEUROG3, NEXN, NFATC1, NFIA, NFIL3, NFIX, NGEF, NGF, NHLH2, NHS, NIN, NIPAL2, NKD1, NKX1-2, NKX2-1, NKX2-2, NKX2-3, NKX2-4, NKX3-1, NKX3-2, NKX6-1, NKX6-2, NLGN1, NLRP6, NMBR, NMNAT2, NOG, NOL4, NPAS1, NPAS2, NPAS3, NPHS2, NPNT, NPPC, NPR1, NPR3, NPTX1, NPTX2, NPTXR, NPY, NPY2R, NR2E1, NR2F1, NR2F2, NR4A2, NR4A3, NRG3, NRIP1, NRN1, NRP1, NRP2, NRXN2, NT5E, NTF3, NTN3, NTN4, NTNG1, NTRK2, NTRK3, NTSR1, NTSR2, NXF2, NXPH1, NXPH4, OCLN, OLFM2, OLIG1, OLIG2, OLIG3, ONECUT1, ONECUT2, ONECUT3, OPCML, OPRD1, OSBP2, OSBPL6, OSMR, OSR1, OSR2, OTOP1, OTP, OTX1, OTX2, OVOL1, OVOL2, OXTR, P2RX2, PACSIN1, PAG1, PANX2, PAPPA, PAQR4, PAQR9, PARP12, PARP8, PARVA, PAX2, PAX3, PAX5, PAX6, PAX8, PAX9, PCDH1, PCDH10, PCDH17, PCDH18, PCDH7, PCDH8, PCDHA1, PCDHA10, PCDHA11, PCDHA4, PCDHA5, PCDHAC1, PCDHAC2, PCDHGA10, PCDHGA12, PCDHGA6, PCDHGA9, PCDHGB4, PCDHGB6, PCDHGB7, PCSK9, PDE10A, PDE3A, PDE3B, PDE4A, PDE5A, PDE8A, PDLIM2, PDX1, PEG10, PELI2, PGM5, PGR, PHLDA2, PHLDB2, PHOX2A, PHOX2B, PITPNM1, PITPNM3, PITX1, PITX2, PITX3, PKDREJ, PKNOX2, PKP1, PLAAT5, PLAGL1, PLCD1, PLCL2, PLCXD3, PLD5, PLEKHO1, PLK2, PLLP, PLPP4, PLXNA2, PLXNA4, PLXNC1, PLXND1, PMP22, PODN, PODXL, PODXL2, POPDC1, POPDC3, POU3F1, POU3F2, POU3F4, POU4F1, POU4F3, PPFIA2, PPM1H, PPM1L, PPP1R14C, PPP1R16B, PPP1R1B, PPP1R9B, PPP2R2B, PPP2R2C, PPP3CC, PRDM13, PRDM16, PRDM6, PRDM8, PRICKLE1, PRIMA1, PRKAR2A, PRKCH, PRKD1, PRKG1, PRKG2, PROK2, PROM1, PROX1, PRPH, PRR16, PRRT1, PRRX1, PRRX2, PRSS12, PSMB9, PTF1A, PTGER2, PTGER3, PTGFR, PTH1R, PTH2R, PTHLH, PTPN14, PTPN18, PTPN5, PTPRM, PTPRT, PTPRU, PTX3, PXDN, QRFPR, RAB20, RAB6B, RAI1, RASEF, RASGRF1, RASGRF2, RASL10A, RASSF2, RAX, RBFOX1, RBM24, RBP4, RCSD1, REEP1, RELN, REM1, RET, RGL1, RGL3, RGMA, RGS10, RGS2, RGS6, RGS7BP, RIMS1, RIN3, RIPK4, RNF150, RNF152, ROBO2, ROR1, ROR2, RORB, RPRM, RPRML, RRAD, RSPO1, RSPO3, RTL4, RTL5, RTN4R, RTN4RL1, RUNX1, RXFP3, RXRG, RYR2, S1PR5, SALL3, SAMD4A, SATB1, SATB2, SCARF2, SCN1B, SCN5A, SCNN1A, SDK2, SEMA3F, SEMA5A, SEMA5B, SEMA6A, SEMA6D, SEMA7A, SERF1A, SERINC2, SERPINE2, SERTAD4, SEZ6, SEZ6L, SFMBT2, SFRP5, SGCE, SGK3, SGPP1, SGPP2, SH3RF3, SHC4, SHD, SHH, SHOX2, SIDT1, SIM1, SIM2, SIX1, SIX2, SIX3, SIX6, SKOR1, SLC12A5, SLC16A11, SLC16A12, SLC16A2, SLC16A9, SLC18A2, SLC1A2, SLC1A6, SLC22A3, SLC24A4, SLC25A21, SLC26A4, SLC2A13, SLC30A10, SLC30A3, SLC30A4, SLC32A1, SLC35C1, SLC35D3, SLC35F1, SLC38A3, SLC39A8, SLC41A2, SLC44A5, SLC4A4, SLC5A1, SLC5A8, SLC6A17, SLC6A2, SLC6A4, SLC6A5, SLC7A10, SLC7A14, SLC7A2, SLC7A8, SLC8A3, SLC9A2, SLC9A3, SLCO2A1, SLCO3A1, SLFN5, SLIT1, SLIT2, SLIT3, SLITRK1, SLITRK3, SLITRK5, SMAD9, SMARCA2, SMO, SMOC2, SNAI2, SNAP91, SNCAIP, SNCB, SNED1, SNN, SNPH, SNTB1, SNTG1, SNX7, SOBP, SORCS2, SOWAHA, SOWAHB, SOX1, SOX11, SOX17, SOX18, SOX21, SOX3, SOX30, SOX4, SOX7, SOX9, SP5, SP8, SP9, SPATA22, SPHK1, SPOCK2, SPOCK3, SPON1, SPSB4, SRD5A2, SRMS, SSBP2, SSTR1, SSTR4, SSTR5, ST3GAL1, ST3GAL6, ST6GAL2, ST8SIA2, ST8SIA3, ST8SIA4, ST8SIA5, STAC, STK39, STX17, STXBP5, STXBP6, SUSD3, SVEP1, SYN2, SYNM, SYT10, SYT12, SYT13, SYT16, SYT2, TAC1, TACR3, TACSTD2, TAL1, TAP1, TAP2, TBC1D1, TBR1, TBX1, TBX15, TBX18, TBX2, TBX20, TBX21, TBX4, TBXT, TCF21, TDRD6, TESC, TGFB2, TGFBI, TGFBR1, TGFBR2, TGFBR3, THBD, THPO, THSD7B, TIFA, TIPE3, TLCD4, TLL1, TLL2, TLX1, TLX2, TLX3, TMCC3, TMEFF2, TMEM108, TMEM121B, TMEM132D, TMEM132E, TMEM158, TMEM163, TMEM178A, TMEM25, TMEM26, TMEM54, TMEM59L, TMPRSS2, TMTC1, TNFAIP2, TNFRSF11A, TNFSF11, TNXB, TOX3, TPBG, TPM1, TRAF5, TRAM1L1, TRIB2, TRIM58, TRIM62, TRPC4, TRPC5, TRPC6, TRPV4, TSHZ1, TSHZ3, TSPAN12, TSPAN5, TTC22, TWIST1, TWIST2, UCN, UCP1, UNC5B, UNC5C, UNC5D, UNCX, UST, VASH2, VAV3, VAX1, VAX2, VGLL2, VIPR1, VLDLR, VSX1, VSX2, VWA2, VWC2, WNK2, WNK4, WNT1, WNT10A, WNT10B, WNT11, WNT2, WNT2B, WNT3, WNT3A, WNT5A, WNT6, WNT7A, WNT7B, WNT9B, WT1, YAF2, ZBTB16, ZBTB7B, ZBTB7C, ZC3HAV1, ZDHHC14, ZEB2, ZFHX3, ZFHX4, ZFPM1, ZFPM2, ZHX2, ZIC1, ZIC2, ZMYND15, ZNRF4

Column: STEM-32-2605-s005.xls-Sheet1-Plurinet
Caption: Supporting Information Table 5  Click here for additional data file
Genes (295): AATF, ACTA1, AIMP2, ANAPC1, ANP32A, ANXA2, ANXA3, APEX1, APOE, ARID3B, ARL4A, ARMC6, ATIC, AURKA, AURKB, BAG6, BAK1, BCCIP, BCL2, BIK, BIRC5, BLM, BRIX1, BUB1B, BYSL, CASP6, CASP9, CCNA2, CCNB1, CCNB2, CCND1, CCNE1, CDA, CDC25C, CDC45, CDC7, CDK1, CDK7, CDT1, CEBPZ, CENPE, CHAF1A, CHEK1, CHEK2, CKS1B, CKS2, COIL, COPS3, COPS6, CRIPTO, CTBP2, CXADR, DAXX, DAZAP1, DCTPP1, DDX11, DHCR24, DHFR, DIAPH1, DNMT3B, DPPA2, DSCC1, ELAC2, EPPK1, ERBB3, ERCC5, EWSR1, EXO1, EXOSC3, EXOSC7, EXOSC8, EXOSC9, FBL, FBP1, FEN1, FKBP3, FOXO4, FUBP1, FUS, GADD45A, GAR1, GDF9, GEMIN6, GEMIN7, GMNN, GMPS, GNL3, GOT2, GPRIN2, GRB7, GTF2H2, HAUS1, HDAC1, HDAC2, HMGA1, HMGB1, HMMR, HNRNPAB, HNRNPK, HPRT1, HSP90AB1, HSPA14, HSPA2, HSPA8, HSPA9, HSPD1, HSPE1, HSPH1, ITGB3BP, KAT7, KIT, KPNA2, KPNB1, LCK, LSM1, LSM3, LSM4, LSM5, LSM6, LSM7, LUC7L3, MATK, MBD2, MCM10, MCM2, MCM3, MCM4, MCM5, MCM6, MNAT1, MRE11, MRM3, MRPS12, MSH2, MSH3, MSH6, MT1G, MTHFD1, MUTYH, MYB, MYBBP1A, MYBL2, MYC, NACC1, NANOG, NFKBIB, NLE1, NME1, NME1-NME2, NOC2L, NOLC1, NOP56, NOP58, NPM1, NPPB, NTAQ1, NTHL1, NUCLEOLIN, NUDT1, NUP153, NUP50, ORC1, ORC2, ORC6, OTX2, PA2G4, PAK1, PAK3, PARP1, PASK, PBX1, PCNA, PCYT1B, PELP1, PFDN6, PFN1, PHB1, PHC1, PHF10, PHGDH, PIAS2, PLPP2, PLSCR1, PMAIP1, PMF1, PNN, PNP, POLD1, POLD2, POLG2, POLQ, POLR1C, POLR1D, POP1, POP5, POP7, POU5F1, PPAN, PPID, PPM1B, PRMT5, PRNP, PSIP1, PSMA3, PSMA6, PSMD11, PSME3, PTMA, PTPN6, PXN, RAD51, RAD54L, RAD9A, RASL11B, RBM14, RBPMS, RCHY1, RECQL4, RFC2, RFC3, RFC4, RFC5, RMND5B, RND1, RPA1, RPA2, RPA3, RPP40, RUVBL1, SALL4, SEPHS1, SET, SIGLEC12, SIRT1, SLC19A1, SMARCAD1, SMARCC1, SMN1, SMNDC1, SNRPA, SNRPB, SNRPC, SNRPD1, SNRPE, SNRPF, SNRPN, SNURF, SOCS1, SP1, SPAG5, SRSF1, SRSF2, SRSF3, SSB, STIP1, STRBP, STX3, STXBP2, STXBP3, SUMO1, SUPT3H, SYNCRIP, TARBP2, TCERG1, TCOF1, TDP2, TGIF1, TIMCC, TK1, TMPO, TMSB4Y, TNFRSF8, TNNI3, TOE1, TP53, TPX2, TRAIP, TRIM28, TRIP13, TUBA3C, U2AF1, UNC119, UNG, VAMP8, VASP, WDR33, WDR77, WEE1, WRAP73, WRN, XRCC5, ZFP42, ZNF165, ZNF281, ZNF593

Column: STEM-32-2605-s005.xls-Sheet1-Plurinetwork
Caption: Supporting Information Table 5  Click here for additional data file
Genes (278): ACVR1, ACVR1B, ACVR1C, AKT1, APC, ARID3B, ATF2, ATRX, AXIN1, BCAM, BMP4, BMPR2, BRCA1, CABIN1, CAD, CASP3, CCND1, CD44, CDC73, CDH1, CDK2, CDK2AP1, CDKN1A, CDKN2A, CDX2, CER1, CERS2, CHD4, CREB1, CREBBP, CTBP1, CTBP2, CTCF, CTNNB1, CTR9, CUBN, DAZL, DDB1, DFFA, DGKA, DHX9, DKK1, DNMT1, DNMT3A, DNMT3B, DNMT3L, DPPA4, DPYSL2, DVL1, EED, EHMT1, EHMT2, ELP4, EP300, EP400, ERAS, ERCC5, ESRRB, ETV5, EWSR1, EZH1, EZH2, FBXO15, FGF4, FGF5, FGFR1, FOS, FOXD3, FZD1, GAB1, GADD45A, GADD45GIP1, GATA6, GATAD2A, GATAD2B, GBX2, GDF9, GRB2, GRSF1, GSK3B, H3-3A, H3-3B, H3-5, HAND2, HCFC1, HCK, HDAC1, HDAC2, HDAC4, HELLS, HIF1A, HIRA, HNRNPU, ICAM1, ID1, IGFBP3, IL6ST, INHBB, INSR, IPO7, IPO9, IRS1, ITGB1, JADE1, JAK1, JARID2, KAT5, KDM1A, KDM3A, KDM4C, KDM5C, KDM6A, KDM6B, KLF2, KLF4, KLF5, KPNA2, KPNB1, LEF1, LEFTY1, LEO1, LIF, LIFR, LRP5, LYAR, MAP2K1, MAPK1, MAPK3, MBD2, MBD3, MDM2, MED12, MEF2C, MEF2D, MITF, MPL, MTA1, MTA2, MTF2, MTOR, MYBL2, MYC, MYCN, MYOD1, NACC1, NANOG, NCOA1, NEDD4L, NFKB1, NIBAN1, NKD1, NME2, NOBOX, NODAL, NOTCH1, NPPB, NPR1, NR0B1, NR2C1, NR2F1, NR2F2, NR2F6, NR5A2, NUCLEOLIN, OCLN, OGT, OTX2, P4HA1, PAF1, PARP1, PBRM1, PERP, PHC1, PIAS2, PIAS4, PIK3CD, PIM1, PIM3, PIN1, PML, POU2F1, POU5F1, PPP2R1A, PRKACA, PSEN1, PTEN, PTPN11, PTPRS, RAF1, RBBP4, RBBP7, RBL2, RBPJ, RCN2, RCOR2, REL, RELA, RELB, REST, RIF1, RNF2, ROCK1, ROCK2, RPL38, RRAS, RTN4R, RYBP, SALL1, SALL3, SALL4, SATB1, SATB2, SF1, SGK1, SHH, SIN3A, SKIC8, SMAD1, SMAD2, SMAD3, SMAD4, SMAD7, SMARCA2, SMARCA4, SMARCA5, SMARCAD1, SMARCC1, SMO, SMURF1, SOCS2, SOS1, SOX2, SP1, SP3, SPP1, SSRP1, STAT3, STK40, SUMO1, SUZ12, TBX3, TCF7, TCF7L1, TCL1A, TERF2, TERT, TET1, TFEB, TGFB1, TGFBR1, THAP11, TLE2, TLE4, TLE5, TP53, TPO, TRIM24, TRIM28, TRIM33, TWIST1, UBE2I, UHRF1, USP7, UTF1, WNT3A, WNT5A, WWP2, XPO4, YIPF2, YY1, ZFP42, ZFP57, ZFX, ZIC2, ZIC3, ZMYM2, ZNF219, ZSCAN10
